Paper: PMC7891041 (part 2 of 2)
Gene lists read by software from the paper's tables and supplementary files (Rummagene). Names were converted to human gene symbols, whatever the organism studied; row order is not kept.

Column: Table_3.XLSX-lncRNA_D_VS_C_diff_cis-gene_id
Caption: Cis-target genes of differentially expressed lncRNAs  Click here for additional data file
Genes (456): PIK3CD RMC1 PIAS4 PRKCA BLTP3B ZNF280B BRCC3 TMEM62 EIF3H FKBP15 PPP4R3A ABL1 DYNC1I2 USP34 ZC3H6 SPAG9 GTPBP1 CXCL5 ALG5 PSMD7 ZNF71 TAFA5 CYB5D2 H3C15 RASAL2 DNAJA3 RCAN1 DRAXIN ATP6V0E1 PLSCR1 LRGUK TG CXCR6 ZNF254 ZNF780A RERE SEC13 JARID2 DRC7 MRPL27 RBM20 TNRC6C IGIP C6orf62 EEF1A1 TVP23C SH3TC2 LRRC23 FCGR1A SOCS5 YPEL3 AUH PIGL SND1 SUCLG2 SCCPDH FAT3 DIPK1A TVP23A FES CBFA2T2 TMEM116 WDR82 MLLT3 TTC5 THOC5 ATP5MF IP6K1 FTO EIF1B KIAA2012 PDCD6IP CNP ERI3 TUBA3D EVL NRBP2 ZNF510 SSX3 LGALS8 COLQ MTHFD1 CLEC4E KCMF1 TYW1 CNKSR1 RRS1 MRPL55 ZNRF3 FARP1 EIF4G2 SCML1 SLC16A3 G3BP2 TRIM25 SEC22B MLLT10 LMLN MANSC1 GARIN1A HYCC2 IQCN HNRNPAB GAS2L2 MAPK11 SLC8A1 RFTN1 RC3H2 QDPR PPARA JADE2 DVL1 NXN CMC2 NTSR1 DNAJC1 NPIPB9 STX4 SPATA13 TSPYL1 AFDN GDPD5 SECISBP2 SEC31A CLCN7 SRGAP3 AMZ2 CYB5R3 SYNPO2 CD58 ETFA WDR33 PRTN3 RPN1 GDPD3 PCID2 GIMAP2 TERF1 GEMIN5 SNTN ANK3 NEXN MYRIP PPFIA1 LY6L FMN1 HAL ASCC3 CTCFL ARHGEF7 RIPK1 TMEM11 DENND3 ALOX15 TMDD1 ACSBG2 WDR41 ZNF438 CHST13 RIPOR2 MET H2AC12 NCK2 WSB1 NPM1 TIAM1 GAPT GPSM3 KCNMB3 ARHGAP35 LAPTM5 AKT3 RPS6KA1 DENND4B KLHL20 ADIPOR2 HMGB3 RUBCNL ZNF609 GRIA4 CA7 ATXN10 KIAA0232 RXFP2 H2BC6 AGER ZNF496 SCFD1 TAX1BP1 TEX19 LAMB3 POLR3E CHRNA2 RGL1 DSE SERPINB6 TLR1 ST3GAL5 NTN5 CLDND2 TRAF4 PABPC4 ARHGAP23 ROGDI NDFIP1 SACS FKBP1A SPART NTAQ1 PPID RPS3A REELD1 MGAT4A FCRL5 GRAMD1C VCPIP1 ARRDC3 REL ZNF227 SLIT1 DCAF5 BASP1 PTGER3 SERINC3 COX10 LUC7L2 VPS13B SEMA3E DPF3 ST8SIA1 GPR160 SYNGR1 PSMA4 GLRX3 IL2RB LSP1 SLC22A4 SAMHD1 LUC7L3 TIFA TMPO PTGDR RSF1 IGF1R KIF1B H4C14 SLC2A9 AQR IFI16 FNTB MINDY4B GSTA1 AGTPBP1 ATXN1 ZMIZ2 BCL2A1 GOSR2 TRRAP CYP19A1 TMEM245 ITPKB METTL16 WDFY3 LAMA5 ZFP64 GCFC2 KCNJ15 SNX9 SHOC1 ODF4 ZNF627 JCAD AVP SSBP3 GOLGA4 KCNJ6 OR6C76 NOS1AP FLNB SLC30A1 LRRFIP1 TIMM29 TM9SF3 DLK2 ADA2 RPL6 SLC22A23 IRX5 UBE3A RNF38 GRHPR TSNAXIP1 DFFA EIF4B TCF7 PIP4K2A BMS1 XYLT2 ZNF875 ARL13A CYP26B1 CNOT6 PER3 HACD2 HMGA1 SLC25A12 SEC23IP NHSL1 PSMC6 DYSF EXOSC9 PEX2 TAB2 RAB20 CCAR1 CFAP298 NT5E C2CD5 KANTR NPC2 TNFRSF10C CATSPERB LTK HM13 PRMT7 DAZAP1 ADGRG1 DHRS13 CD247 MTF1 ZNF205 SLC5A5 SLC44A2 PPL DLGAP2 CD36 STIM2 TMED7 LRCH1 SERPINB1 SYF2 FCGR2B RAB18 ISCA1 RARB MEF2D COL18A1 FOXN3 CACTIN NUDT10 UBR5 RFC4 ARHGAP33 PFDN1 ANKRD28 AAMDC SIPA1L3 DPP7 TPP2 H2AC15 ZNF331 THBS3 CKLF TULP1 BORCS5 FAM110C SMYD3 CEP112 TTC3 MCTP2 SESTD1 GK TRIM28 ZSCAN30 SLCO4C1 PNPLA1 MRRF CYP17A1 PNPLA7 KIAA0825 SETDB2 GRSF1 EP400 C9orf72 ZNF682 TNFAIP6 GPI GFM1 ARFGAP3 CTBP2 LRP3 PITPNC1 ZNF599 FBXO32 ABLIM1 BCLAF1 FRG1 SP9 TEX29 SIPA1L1 CAST BTF3 TBC1D31 PID1 TRDMT1 DSC2 ARPC3 POLA1 EPB41L1 GNG7 MED24 CFAP46 MYO5A PACS1 CD81 EFR3A NCOA5 NONO ETAA1 CCDC91 RBM19 HRH2 FUT8 GTF2F2 IL1R2 ADGRA1 SMARCE1 RPL24 KDM6A CEP250 TAF12 CXXC5 SNX10 GPR20 ENPP4 ST6GALNAC4 CHST12 PJA2 EVA1C STEAP4 AGAP1 SMIM8 SPRR2G DEDD ILF3 BLCAP ZNF598 OPA1 MESD POLR3C PPP4R3B ATXN7L1 SMIM7 DHFR SPTAN1 DUS2

Column: Table_3.XLSX-lncRNA_D_VS_C_diff_cis-gene_name
Caption: Cis-target genes of differentially expressed lncRNAs  Click here for additional data file
Genes (457): SMYD3 CCDC91 DHRS13 EPB41L1 DHFR H3C15 CYP26B1 RCAN1 TERF1 NTAQ1 ZFP64 GPSM3 RNF38 VCPIP1 ITPKB POLR3E AFDN RPS6KA1 NPC2 TMEM11 FES CTBP2 WDR82 TNRC6C DENND3 SEC13 CNKSR1 MYRIP TAX1BP1 ENPP4 GOSR2 IFI16 CD81 ST8SIA1 CD36 FAT3 TPP2 POLR3C ZNF780A CATSPERB HAL DENND4B TMEM116 RERE RUBCNL JADE2 CNOT6 IL1R2 XYLT2 EIF4B MYO5A EXOSC9 KANTR FCGR1A BLCAP GLRX3 PDCD6IP MATR3 EFR3A YPEL3 RMC1 TRIM25 SECISBP2 KIAA0232 DAZAP1 ZNF627 TRIM28 PNPLA1 DRC7 GEMIN5 BMS1 MLLT3 ZNF510 CXCL5 ZNRF3 TTC3 GDPD5 ETFA METTL16 ADIPOR2 SRGAP3 IL2RB ARHGAP35 TRAF4 SERINC3 TMPO MGAT4A DSC2 TIAM1 PFDN1 ADA2 PPL ZNF609 GTF2F2 ILF3 FCRL5 CD58 CEP112 TG PIK3CD ZNF205 KIF1B CHST12 NONO QDPR RAB20 CBFA2T2 ZNF599 SNTN NHSL1 HNRNPAB TVP23A POLA1 ZNF875 SEC22B PCID2 LY6L CLDND2 SESTD1 ISCA1 AGAP1 CCAR1 SPAG9 ATP6V0E1 FTO VPS13B SETDB2 ABLIM1 GARIN1A FAM110C ST3GAL5 CYP19A1 KCMF1 NOS1AP TMEM245 GRHPR DYSF ATP5MF FKBP15 C9orf72 LAMB3 C6orf62 DFFA FCGR2B MLLT10 ZC3H6 TLR1 MAPK11 DNAJC1 ABL1 BASP1 AVP ATXN1 RPN1 EP400 WDR33 TCF7 HYCC2 SCFD1 CMC2 TAF12 GNG7 COX10 DPP7 RSF1 MET CLEC4E TMED7 PIGL AGTPBP1 SYF2 SND1 CTCFL SYNPO2 LSP1 IGIP SAMHD1 PTGDR H4C14 GPR160 KIAA0825 PPP4R3A SLC22A4 SH3TC2 TVP23C MESD SOCS5 GPI DVL1 DCAF5 DRAXIN SIPA1L3 PSMC6 AUH TUBA3D ARHGEF7 PPID CAST HFE DUS2 JCAD RIPK1 RFC4 SEMA3E ALOX15 WDFY3 BRCC3 ZNF598 TRRAP SLC22A23 NCOA5 JARID2 NPM1 RRS1 HM13 NUDT10 EVL KCNMB3 PPP4R3B CACTIN CFAP298 GDPD3 STIM2 LRCH1 SEC31A CLCN7 LRGUK PIP4K2A SYNGR1 PER3 BCLAF1 LUC7L3 THBS3 ROGDI H2AC15 CA7 DPF3 CNP RBM19 DNAJA3 CHRNA2 RAB18 SPRR2G SSX3 COL18A1 TEX19 RASAL2 GSTA1 H2AC12 SP9 RPL6 GAS2L2 ARL13A SCML1 SERPINB6 ATXN7L1 TIMM29 EIF1B BTF3 ARRDC3 HMGB3 ASCC3 ZNF682 ZMIZ2 BCL2A1 ANK3 CKLF UBR5 LMLN NPIPB9 LRRC23 GAPT KCNJ6 IP6K1 BLTP3B MTF1 MINDY4B REELD1 TYW1 LTK PNPLA7 MTHFD1 SACS PSMD7 SUCLG2 REL GTPBP1 NTN5 RGL1 PJA2 ZNF438 STEAP4 SMARCE1 FRG1 SNX9 GPR20 DYNC1I2 ZNF71 RPS3A PRMT7 LRP3 MRPL55 G3BP2 CHST13 GRIA4 TSPYL1 CEP250 SCCPDH RBM20 GRAMD1C SLC44A2 KIAA2012 TBC1D31 THOC5 PLSCR1 TNFRSF10C ST6GALNAC4 FUT8 NXN TIFA CYB5R3 EIF4G2 ZNF331 GFM1 DSE USP34 SLIT1 GOLGA4 ADGRA1 EVA1C SMIM7 FOXN3 TM9SF3 WSB1 TNFAIP6 CFAP46 FNTB ZNF227 RXFP2 RPL24 TMEM62 KLHL20 SLCO4C1 PRTN3 GCFC2 ZNF280B ZSCAN30 AGER SLC2A9 OR6C76 UBE3A GRSF1 FBXO32 CXCR6 HMGA1 ANKRD28 SLC25A12 SPTAN1 WDR41 TULP1 TTC5 NTSR1 DLGAP2 CD247 SEC23IP FLNB SERPINB1 SLC30A1 EIF3H PPFIA1 KDM6A ERI3 SLC16A3 FARP1 RC3H2 PACS1 LAPTM5 AQR ALG5 BORCS5 SSBP3 GIMAP2 ARHGAP33 DEDD PSMA4 SMIM8 ZNF254 LGALS8 SOD2 IRX5 TRDMT1 TAB2 MCTP2 PRKCA MEF2D LRRFIP1 IGF1R PID1 TEX29 KCNJ15 AMZ2 PABPC4 ARFGAP3 PIAS4 ETAA1 MRPL27 MRRF EEF1A1 AAMDC AKT3 NDFIP1 NEXN GK NT5E CYB5D2 ZNF496 LUC7L2 PEX2 SPART SNX10 ADGRG1 DIPK1A PTGER3 MED24 NCK2 CYP17A1 HRH2 C2CD5 SPATA13 IQCN ODF4 OPA1 ARPC3 COLQ FKBP1A SLC8A1 HACD2 STX4 MANSC1 RARB ARHGAP23 SIPA1L1 TSNAXIP1 SHOC1 ATXN10 ACSBG2 NRBP2 FMN1 TAFA5 SLC5A5 PPARA CXXC5 DLK2 RIPOR2 PITPNC1 LAMA5 RFTN1

Column: Table_2.XLSX-mRNA_D_VS_C_p005fc2-GeneSymbol
Caption: mRNA profiles in pediatric dilated cardiomyopathy  Click here for additional data file
Genes (575): AMIGO1 DEK HSP90B1 OR2D3 GPIHBP1 BEGAIN C10orf120 COL13A1 MYZAP FEM1C RBPJ LIN54 WBP4 JAK2 COPZ2 CUL4B TXN CD1A PITPNM3 PLA2G4A SMC3 CLIC4 CLIC2 ZNF281 H4C2 SLC22A7 IFNAR1 CCDC144A KBTBD7 SDHD SAMD9 PRKCQ HIVEP3 PTAR1 USP8 RBM47 SIGLEC1 FEZ1 PAX6 BTBD10 ANXA3 NPC1L1 ZBED11 KCTD18 ZHX3 SPN LYRM1 ELL3 TXLNB SPOPL ARMC3 LOXHD1 OLFM1 DGKQ LRRC70 GFOD1 EMC2 GNG10 AMOT RBM26 FOXP4 GBP1 GABRR2 SLC22A4 RP2 ARPC2 GYG2 SNX3 LONRF1 SLC26A8 C2orf76 ECT2 HPR TNFSF13B CKLF ZFR2 AFDN TMEM240 SEZ6L SARM1 CREM ERGIC2 GRB10 GK CACNA2D2 VCPKMT RPAP3 B3GNT5 TFAP4 MVB12B GPN3 SFMBT2 CYB5R4 ZEB1 KLHL2 HOXA10 ARID4A H4C1 INSC PIK3CA SENP6 CTAGE4 GBP3 BRCA1 ADIPOR1 BAMBI SLC25A37 IL1R1 TBCD EPHB3 H4C12 CYP1A1 AXIN2 TSPAN2 RPH3A ARL17B CLEC4D KLF6 ZFTA ODAD3 MAK HSD17B11 MAL MC1R SUCLG2 GPR68 SHOC2 MBP RNF146 OPN3 KAZN TRMT1L GALNT3 FABP5 UBE2C MITF LXN TUT7 FPGT ACSL3 PGPEP1 BHLHE41 H4C8 CCNG2 AFF4 SIPA1L2 NPL DAZAP1 SLC71A2 TRIM6 N4BP2L2 TMEM45B SLC40A1 CHMP2B ZNF654 FBXO30 CD177 BCLAF3 SHTN1 STAMBP RNF216 MCTP2 P2RY13 NPHS2 DMXL2 ZNF853 CAPN5 SEMA7A PFKFB2 MAN1A1 GPSM2 ZNF182 RNF125 GPR160 SGMS1 SPIDR ARID4B LRWD1 ADAMTS4 IL6 WDFY3 AAK1 RAP2C AMN1 XKR6 GALNT7 BCL2A1 NF1 FCGR2A LILRA5 NEURL3 RNF141 TMEM120B LAMC1 BOD1L1 ANK3 SDK2 LSMEM1 ZFYVE16 NMI HPSE GDF15 PIP5K1B TLR2 GALR3 CYSTM1 PKN2 SLPI COLQ IRAK3 PXMP4 ACSL1 PLA2G7 PNPLA1 ASAH1 TNFAIP6 RAB38 AIF1L ZNF112 ATP6V1C1 CDH1 HYCC2 ACVRL1 ELK4 DCAF12 ITPRID2 FBXO36 TANC1 MAP3K13 QPCT AGAP1 NAMPT DDIAS LEFTY1 GATA4 GPR20 CLEC1A PPP1R12A BASP1 E2F1 MAP2 USP15 RNF13 BMP2K ENTPD1 NBN CADM4 ZNF850 NXF3 SIRPD SOS2 TANK DHRS13 AP3S1 PROK2 SPNS3 CHURC1 RIPOR2 EAF2 MAP3K20 ZNF567 ERI1 CAND2 SCD5 ZNF267 RNF225 RILPL1 OSM KLRG1 FAS BCL11B ASPNAT ABCA3 NFATC3 ZC3H12B SALL2 PACSIN1 SF3B3 CLCN4 CSPG4 PRRG1 LACTB SOD2 RGS16 MS4A2 FGFR1OP2 TLR5 STAG3 BUB1 CD58 DSE CWF19L2 FZD5 RPP30 SWT1 CTBS TFEC HRH4 SCGB3A1 TREML2 SIRPB2 USP25 KCNA4 SRGN NLRC4 PRELID2 CEP19 MUC4 BMP7 PLSCR1 MAN1C1 ALKAL2 MCEMP1 CFAP70 TMLHE MON1B FAM8A1 MTMR6 DNAJC13 ORM2 TLR3 IL1B WASF1 GM2A STK3 KIAA1671 SKIL KIAA0040 ATRX TLR6 HSD17B4 PTX3 LTBP3 ZNF124 SNX10 TMEM174 FCER1G CREG1 CRPPA RGPD1 FAR1 FAM209B CEP135 CLK1 C12orf57 PTPN12 MYBPH PDZD8 ORM1 ECRG4 IGF1 DNAJC30 CASP4 SLF1 USP11 SFRP1 TMEM50A CASP5 NAB1 ARHGAP24 CCM2L TLR8 MAP3K2 FILIP1L KCNJ15 AQP9 RPGR TLR4 ANXA1 KRT23 RASA1 RAB27A ACAP2 TMF1 HMGB3 HP STAG2 DHRS7 CFAP58 CHI3L1 DRC8 FBXO32 POGLUT3 EXOC6 SLC16A10 VAV3 WHRN MYL4 ST8SIA5 CATIP GGH POMC ABHD3 DCBLD1 HERC2 USP32 ANTXR2 MSR1 ASAP3 HOXA7 PARP9 PYGL EMB WDR26 FCAR ROPN1L RBM7 PTEN U2AF1 SLC36A4 RAB20 AHNAK RMI1 KMT2A SQOR CEP170 SMC1A SCLT1 ST6GALNAC3 ADRB2 FAM229A DYNC1LI1 COL7A1 TLR1 CCDC170 ALOX5AP SLK BEX1 NLRP2 DPYD SEL1L GUCY2C PLBD1 ERBIN ACSL4 TLR10 RALB CASP1 EDNRA LY6G6C SULT1A4 POC1B L1TD1 BACH1 UBLCP1 WDR33 PIP4P2 ATG3 ALOX5 PDE2A CDK14 PFKFB3 SAMSN1 ZNF493 TAB3 ZNF776 CTNNBIP1 DYNLT3 DOCK7 CEACAM1 FPR2 BBS9 TMEM135 GALNT14 BCL9L PRSS33 RPL27A DNAAF11 LAPTM4B MYO1B SUN5 TBC1D31 TREM1 CA4 ADCY4 ZNF350 BAZ1A MCL1 TIFA EPHX2 RRM2B GPR150 ASPH FAM76A MMRN1 GCA ZMAT4 GADD45A ZNF608 DHRS3 JMJD1C MSRB2 CYGB NIPBL SBF2 OLAH TBK1 IL1RAP ANKRD34A DACT1 DDX11 ABITRAM S100A11 AFAP1L2 DNAI2 ABCC2 TMEM154 RNF145 VNN2 NME8 MS4A18 DDX60L STXBP3 BEND7 SESTD1 TOX2 COMMD8 WASHC4 PTCD3 PRKCA IWS1 NT5DC2 PRDM5 ANXA8L1 ARFGAP3 CCPG1 TCF7 TOP1 PCDH1 MRGPRG GGACT SUPT3H APBA2 H4C5 PDE4A CAPZA2 ARVCF CRYBG2 STX11 CCDC102B FCGBP GABPA ARFIP1 KLHL14 IVNS1ABP BMPR1A MTHFS P3H4 GALNT17 MCTP1 MAP2K6 PRDX3 TMEM109 SOCS3 SNX13 KIF11 RUBCNL BIN2 LGR6 SPRY4 ZNF792 ME2 CARD16 LPCAT2 EML2 MBOAT2 TOP2A EVI2A CD6 MYBL2 AZGP1 CPQ PCMT1 ANKRD22 SCN9A

Column: fped-09-617298.nxml--Gene
Caption: including 16 genes, the 10 genes with the highest mutation frequency are listed in **Table 1**  Genes associated with familial dilated cardiomyopathyTTNLMNAMYH7MYH6TNNT2MYBPC3MYPNSCN5ARBM20PLN
Genes (10): TNNT2 MYH6 TTN MYPN PLN MYBPC3 LMNA RBM20 SCN5A MYH7
